Source: Rummagene, which extracts columns of genes from supplementary tables. Genes are given as human symbols even where the study used another organism, and not in the table's order.

Genes (10): CYCS, SMAD2, CDKN2A, CDK2, CASP10, CDK6, TNFRSF10B, TNFRSF1A, CASP8, CDKN1A
Column: molecules-31-00214.nxml-Table_1-Genes

Genes (8): BAX, CCNB1, BCL2, BAD, FADD, BBC3, CCNE1, MAPK8
Column: molecules-31-00214.nxml-Table_1-Genes_1

Paper: PMC12843943
